Source: Rummagene, which extracts columns of genes from supplementary tables. Genes are given as human symbols even where the study used another organism, and not in the table's order.

Genes (1526): A1BG, A2M, ABCA13, ABCA6, ABCA7, ABCA8, ABCA9, ABCC3, ABCC8, ABCC9, ABHD14A, ABI3BP, ABLIM2, ABLIM3, ABR, ABTB2, ABTB3, ACOT7, ACSL1, ACTR3B, ACVR1B, ACVR1C, ADAM23, ADAM28, ADAMTS1, ADAMTS2, ADAMTS9, ADAMTSL3, ADARB2, ADCY1, ADCY2, ADCY3, ADCY5, ADCYAP1R1, ADGRA3, ADGRL2, ADGRL3, ADIRF, ADM, ADRA1A, AEBP1, AFAP1, AFF3, AGAP1, AGAP3, AGBL1, AGPAT2, AGR2, AHNAK, AIF1L, AIM2, AK5, AKAP12, AKNA, ALCAM, ALDH1A1, ALDH1A2, ALDH1L2, ALDH7A1, ALDH9A1, ALK, ALPK3, AMOT, AMPH, ANGPT1, ANK1, ANKFN1, ANKRD18A, ANO4, ANTXR2, ANXA1, ANXA2, AOAH, AP1S3, AP3B1, APBA2, APBB1IP, APOB, APOE, AR, ARC, ARFGEF3, ARHGAP10, ARHGAP15, ARHGAP20, ARHGAP25, ARHGAP29, ARHGAP31, ARHGAP36, ARHGAP42, ARHGAP44, ARHGAP6, ARHGEF26, ARHGEF28, ARHGEF38, ARHGEF4, ARHGEF6, ARK2C, ARL4C, ARPP21, ARRDC3, ASAP2, ASAP3, ASB4, ASCL1, ASIC4, ASTN2, ATCAY, ATOH8, ATP10A, ATP11A, ATP13A4, ATP1A2, ATP1A3, ATP1B2, ATP1B3, ATP2B2, ATP5MC1, ATP5MF, ATP6V1C2, ATP8B1, ATP8B4, ATRNL1, AVPR1B, AXL, B2M, B3GALT5, B3GLCT, B4GALNT3, B4GALT1, BCAT1, BCAT2, BCHE, BCL2, BCL6, BEST3, BGN, BICDL1, BLCAP, BMP5, BMP6, BMPER, BMPR1B, BNC2, BOC, BRINP2, BTG3, C16orf46, C18orf32, C1R, C1S, C1orf115, C2CD2, C3, C6orf118, C7, C8orf34, CA10, CA12, CA8, CACNA1A, CACNA1B, CACNA1D, CACNA2D1, CACNA2D2, CACNA2D3, CACNB4, CACNG2, CADM2, CADPS, CADPS2, CALCRL, CALD1, CALY, CAMK1D, CAMK2B, CAMK4, CAMKK1, CASTOR2, CASZ1, CAT, CBLB, CCDC158, CCDC39, CCDC68, CCDC69, CCDC88C, CCK, CCN3, CCND1, CCSER1, CD109, CD53, CD58, CD59, CD74, CD9, CDC42EP4, CDH1, CDH11, CDH12, CDH18, CDH20, CDH22, CDH4, CDH6, CDH7, CDH8, CDKN1C, CDKN2A, CDYL2, CEBPB, CEL, CELF3, CELF4, CELSR1, CEMIP2, CEP126, CEP128, CERCAM, CFAP47, CFAP92, CFAP95, CFH, CGA, CGNL1, CHD5, CHGA, CHGB, CHMP1B, CHRNE, CHST15, CHST8, CHST9, CIITA, CITED1, CKMT2, CLCNKA, CLDN11, CLDN7, CLDN9, CLEC2D, CLGN, CLIC4, CLIC5, CLMN, CLMP, CLSTN2, CLSTN3, CLTCL1, CLU, CLVS1, CLVS2, CMIP, CMYA5, CNKSR3, CNN3, CNR1, CNTN1, CNTN5, CNTNAP2, CNTNAP4, CNTNAP5, COBLL1, COCH, COL11A1, COL12A1, COL18A1, COL19A1, COL1A1, COL1A2, COL21A1, COL22A1, COL25A1, COL28A1, COL4A1, COL4A2, COL4A3, COL4A4, COL5A1, COL5A2, COL6A1, COL6A2, COL6A3, COL6A6, COL8A1, COL9A2, COPS9, CORIN, CORO2A, COX17, COX7A1, COX7A2, CP, CPED1, CPLX2, CPNE4, CPVL, CRACD, CRACDL, CRB1, CREB5, CRHR1, CRIM1, CRISPLD2, CRTAC1, CRYBG3, CRYM, CSF1R, CSGALNACT1, CSMD2, CSMD3, CSRNP3, CTNNA2, CTNNA3, CTSB, CTSH, CTSZ, CTTNBP2, CTXND1, CUX2, CXCL14, CXCR4, CYB5A, CYBA, CYP1B1, CYP46A1, CYRIA, DAAM2, DAB2IP, DACH1, DACH2, DAPL1, DCC, DCDC1, DCHS2, DCLK1, DCN, DCUN1D1, DCXR, DDAH1, DDIT4, DENND2A, DENND3, DERA, DGKB, DGKE, DGKG, DGKH, DGKK, DHRS3, DHX36, DIO2, DIRAS3, DISC1, DISP1, DKK2, DKK3, DLC1, DLGAP1, DLGAP2, DLK1, DMD, DNAH11, DNAH5, DNER, DNM3, DOCK10, DOCK11, DOCK2, DOCK4, DOCK7, DOCK8, DOK7, DPP6, DPYD, DPYSL3, DPYSL5, DRD2, DSP, DTX1, DUSP18, DYNLT3, EBF1, ECE1, ECE2, ECM2, ECT2L, EDA, EDDM13, EDIL3, EDN3, EDNRB, EEF1A2, EEIG2, EFEMP1, EFNB2, EGFR, ELAVL2, ELAVL3, ELAVL4, ELL2, ELMOD1, ELOVL2, EML5, EML6, EMP1, ENG, ENOX1, ENPEP, ENPP1, ENPP2, ENTREP1, ENTREP2, EPAS1, EPB41L1, EPB41L3, EPB41L4A, EPCIP, EPHA10, EPHA3, EPHA4, EPHA5, EPHA6, EPHA7, EPHB1, EPS8, EPS8L2, EPSTI1, ERBB4, ERC2, ERICH3, ERN1, ERO1B, ESPN, ESR1, ESRP1, ETS1, ETV1, ETV6, EYA1, EYA2, EYA4, EYS, EZR, FADS2, FAM107A, FAM110B, FAM117A, FAM135B, FAM163A, FAM20A, FAM217B, FAM229B, FAM53B, FAM76A, FASN, FAT3, FBLN1, FBLN7, FBN2, FBXL7, FBXO10, FBXO2, FBXO32, FCGRT, FFAR4, FGF10, FGF12, FGF13, FGF14, FGF7, FGFR2, FGFR3, FHL1, FHL2, FHOD3, FILIP1, FKBP1A, FLI1, FLNB, FLRT2, FMN1, FMN2, FMNL1, FN1, FOXC1, FOXL2, FOXL2NB, FOXO1, FOXP2, FRAS1, FRMD3, FRMD4A, FRMD4B, FRMD6, FRZB, FSHB, FSTL1, FSTL4, FSTL5, FUT9, FXYD6, FYB1, FYB2, FZD5, GABRE, GABRG2, GABRG3, GADD45B, GAL, GALNT1, GALNT10, GALNT12, GALNT13, GALNT14, GALNT17, GALNT18, GALR1, GAP43, GAREM1, GAS2, GAS7, GCNT1, GFOD1, GFRA1, GGT5, GH1, GHR, GHRHR, GJA1, GJB7, GLI2, GLI3, GLRA3, GLRX, GLUL, GMPR, GNA13, GNA14, GNAI1, GNB3, GNG4, GNPTAB, GNRHR, GPC3, GPC4, GPC5, GPC6, GPHRA, GPM6B, GPR137C, GPR149, GPR158, GPX3, GRAMD1B, GRB10, GRB14, GREB1, GREB1L, GREM2, GRHL2, GRIA1, GRIA4, GRID1, GRIK2, GRIK3, GRIP1, GRK3, GRK4, GRM5, GSDME, GSN, GSR, GSTT2B, GUCY1A1, GUCY1A2, GUCY1B1, GULP1, H2AC6, HACD1, HCLS1, HCN1, HDAC9, HERPUD1, HES1, HES4, HES6, HFM1, HIF3A, HINT1, HIP1, HIP1R, HLA-B, HLA-C, HLA-DPA1, HLA-DPB1, HLA-DRA, HLA-DRB1, HLA-E, HLF, HMCN1, HMGA2, HNMT, HPN, HPSE2, HS6ST2, HS6ST3, HSP90B1, HSPA1A, HSPA5, HSPG2, HTATSF1, HTR2C, HTR4, HTRA1, HUNK, HYCC1, ID1, ID3, IFI16, IFITM2, IFITM3, IFTAP, IGDCC4, IGF2BP2, IGFBP2, IGFBP3, IGFBP4, IGFBP5, IGFBP6, IGFBP7, IGFL4, IGSF21, IKZF1, IL15, IL18, IL1R1, IL1RAPL1, IL4R, IL6R, ILDR2, IMPDH1, INA, INPP4B, INPP5D, INSIG1, INSR, IQCJ-SCHIP1, IQGAP2, IRAK3, IRS4, ISLR, ITGA1, ITGA2, ITGA4, ITGA6, ITGA7, ITGA8, ITGB5, ITGB6, ITGB8, ITPKB, ITPR1, ITPR2, JAG1, JAG2, JAM2, JPH4, KALRN, KANK1, KANK2, KAT2B, KAZN, KCNAB1, KCNB1, KCNB2, KCNC2, KCND2, KCND3, KCNG3, KCNH1, KCNH5, KCNH7, KCNIP4, KCNJ6, KCNK3, KCNMB2, KCNN2, KCNN3, KCNQ1, KCNQ3, KCNT2, KCTD1, KCTD16, KDM1B, KHDRBS2, KHDRBS3, KIAA0319, KIAA1217, KIAA1549, KIAA1549L, KIAA2012, KIF26B, KIRREL1, KLF6, KLF9, KLHL1, KLHL32, KREMEN1, KRT10, KRT18, KRT8, KY, LAMA2, LAMA3, LAMA4, LAMB1, LAMB2, LAMC1, LAMC3, LANCL3, LAPTM5, LARGE1, LARGE2, LATS2, LBH, LCP2, LDB2, LDHA, LDOC1, LEF1, LEPR, LGALS1, LGI1, LGR4, LGR5, LGR6, LHB, LHX2, LHX3, LIFR, LIMK2, LIN7A, LINGO2, LIPA, LITAF, LIX1L, LMBRD2, LMNTD1, LMO2, LMO4, LMTK1, LMX1A, LNX1, LOXHD1, LPAR1, LPAR6, LPP, LRIG1, LRMDA, LRP1, LRP1B, LRP4, LRP8, LRRC4C, LRRK2, LRRTM3, LRRTM4, LSAMP, LTBP1, LTBP2, LTBP4, LURAP1L, LUZP2, LYN, MACROD1, MACROD2, MAML3, MAMLD1, MAN2A1, MANF, MAOB, MAP3K20, MAP3K8, MAP7D3, MAPK4, MARCHF1, MARCHF11, MARCHF3, MARCHF4, MAST1, MAST4, MBP, MC2R, MCF2, MCOLN1, MCOLN3, MCTP1, MDFIC, MDGA2, MDK, MECOM, MEGF11, MFAP3L, MFGE8, MGAT1, MGAT4A, MGAT4C, MGP, MGST1, MGST3, MICAL2, MIDN, MIF, MIS18BP1, MKX, MLXIPL, MMD2, MMP23B, MNX1, MOXD1, MPPED1, MPPED2, MRC2, MREG, MSR1, MT-ND6, MT1E, MT1X, MT2A, MTARC1, MTCL1, MTMR7, MTUS2, MXRA7, MYL9, MYLK, MYO15A, MYO16, MYO1B, MYO1E, MYO1F, MYO3A, MYO3B, MYO7A, MYO9B, MYOF, MYT1L, NAALAD2, NAMPT, NAP1L5, NAV2, NAV3, NBL1, NCAM1, NCAM2, NCK2, NCKAP1L, NCKAP5, NDN, NDNF, NDRG1, NDRG2, NDRG3, NDRG4, NDST3, NDUFAF3, NDUFB4, NECAB1, NECTIN1, NEDD4L, NEDD9, NEFL, NEFM, NELL1, NELL2, NENF, NETO2, NEURL1, NEURL1B, NEXMIF, NFATC2, NFATC4, NFIB, NFIX, NFKBIZ, NHS, NHSL1, NHSL2, NID1, NIPAL2, NKAIN2, NKX2-1, NLGN1, NLGN4X, NNAT, NNMT, NOD1, NOPCHAP1, NOS1AP, NOTCH2, NPAS2, NPTX2, NR2F1, NR2F2, NR3C1, NR4A1, NR4A2, NR4A3, NR5A1, NR6A1, NRG1, NRG3, NRG4, NRK, NRP1, NRP2, NRSN1, NRXN1, NRXN3, NSG1, NT5E, NTN4, NTNG1, NTRK3, NUAK1, NUDT4, NXN, NXPH1, NYAP2, NYNRIN, OCIAD2, ODAD2, OLFM1, OLFM3, OPCML, OSBP2, OSBPL10, OSBPL3, OSMR, OTOS, OVOL2, OXR1, P2RY1, P3H2, P4HA2, PAH, PAK5, PALD1, PALLD, PALMD, PAMR1, PAPLN, PAPSS2, PARP4, PARVA, PCBP3, PCDH10, PCDH11X, PCDH15, PCDH9, PCED1B, PCLO, PCOLCE2, PCP4L1, PCSK1, PCSK5, PDE10A, PDE11A, PDE1A, PDE1C, PDE3A, PDE3B, PDE4B, PDE7A, PDE7B, PDE8B, PDE9A, PDGFC, PDGFD, PDGFRA, PDGFRB, PDLIM3, PDZD2, PDZRN3, PEAK1, PERP, PEX5L, PFKFB2, PFKFB3, PGBD5, PGCKA1, PGM5, PGR, PHACTR1, PHACTR3, PHLDB2, PID1, PIEZO2, PIK3R3, PIK3R5, PIP4K2A, PITX1, PITX2, PKIB, PKNOX2, PLA2G7, PLA2R1, PLAGL1, PLBD2, PLCB1, PLCD4, PLCH1, PLCL1, PLCL2, PLCXD3, PLD1, PLD3, PLD5, PLEKHA7, PLEKHG1, PLEKHG4B, PLEKHH1, PLEKHH2, PLIN2, PLIN5, PLPP3, PLS1, PLS3, PLXDC2, PLXNA2, PLXNA4, PMP22, POC1B, PODN, POMC, PON3, POU1F1, PPARD, PPFIA2, PPL, PPM1E, PPM1L, PPP1R13L, PPP1R1C, PPP2R2B, PPP2R2C, PPP4R4, PRDM16, PRELP, PREX1, PREX2, PRICKLE1, PRICKLE2, PRKAG2, PRKAR2B, PRKD3, PRKG1, PRKG2, PRL, PRLR, PROX1, PRR16, PRRT2, PRRX1, PRSS23, PRUNE2, PSD, PSD3, PSMA1, PSTPIP2, PTCHD1, PTK2B, PTN, PTP4A3, PTPDC1, PTPRB, PTPRC, PTPRD, PTPRE, PTPRG, PTPRO, PTPRR, PTPRT, PTPRZ1, PURG, PWWP3B, PXYLP1, QDPR, QKI, QPCT, QSOX2, RAB27B, RAB31, RAB3B, RAB3C, RABAC1, RAI14, RALGDS, RALYL, RANBP3L, RAPGEF1, RAPGEF5, RASAL1, RASD1, RASEF, RASGEF1B, RASGRF2, RASGRP3, RASSF3, RAX, RBBP8, RBFOX1, RBFOX3, RBM47, RBMS3, RBP4, RBPMS, RCAN2, RCAN3, RCN1, RCSD1, REDIC1, REEP1, RFTN1, RFX2, RFX4, RGCC, RGS1, RGS11, RGS17, RGS4, RGS7, RGS7BP, RHBDF2, RHBDL1, RHBDL3, RHOB, RHOBTB1, RHOBTB3, RHOJ, RIIAD1, RIMBP2, RIMS1, RIN3, RNASEH2C, RNASET2, RNF128, RNF144B, RNF149, RNF150, RNF152, RNF175, RNF212, ROBO1, ROBO2, ROR1, ROR2, RORB, RPGR, RPH3AL, RPL36AL, RPS4X, RPS6KA5, RSPH1, RUNDC3B, RUNX1, RUNX1T1, RUNX2, RXRG, RYR2, RYR3, S100A11, S100A6, S1PR3, SACS, SAMD11, SAMD3, SAMD4A, SAMD5, SAMSN1, SANBR, SATB2, SCARB1, SCD, SCG2, SCG3, SCGN, SCML4, SCN1A, SCN2A, SCN3A, SCN3B, SCN9A, SCUBE2, SDF2L1, SDK1, SEC14L5, SEC16B, SEC61G, SELENOP, SEMA3A, SEMA3C, SEMA5A, SEMA6A, SEMA6D, SEPTIN14, SEPTIN6, SERF2, SERPINF1, SERPING1, SERPINI2, SERTM1, SETBP1, SEZ6L, SFMBT2, SFRP2, SGCD, SGCZ, SGIP1, SGK1, SGPP2, SGSM1, SH3GL3, SH3KBP1, SH3PXD2B, SHC3, SHISA9, SHROOM2, SHROOM4, SIDT1, SIX6, SLA, SLC10A4, SLC16A1, SLC16A12, SLC16A2, SLC1A2, SLC1A3, SLC1A4, SLC22A5, SLC24A2, SLC24A3, SLC24A4, SLC25A48, SLC26A2, SLC26A5, SLC27A2, SLC27A6, SLC2A13, SLC2A3, SLC2A9, SLC35F1, SLC38A11, SLC38A2, SLC39A14, SLC39A8, SLC40A1, SLC41A2, SLC44A3, SLC44A5, SLC45A4, SLC4A10, SLC4A7, SLC6A15, SLC6A17, SLC7A14, SLC7A2, SLC8A2, SLC8B1, SLC9A6, SLC9A9, SLCO1C1, SLCO2B1, SLCO5A1, SLIT1, SLIT2, SLITRK1, SLPI, SMAD3, SMAD9, SMAP2, SMC6, SMIM10L1, SMOC1, SMPD3, SMS, SMYD2, SNAP25, SNCA, SNCAIP, SNTG1, SNTG2, SOCS2, SORBS1, SORCS2, SORCS3, SORD, SOX2, SOX4, SOX9, SP100, SPAG16, SPAG17, SPAG6, SPARC, SPARCL1, SPATA18, SPATA7, SPIRE2, SPON1, SPRY2, SPSB4, SPTB, SQLE, SRGAP1, SRGAP2, SRGAP2B, SRGAP2C, SRGN, SRPX2, SRRM3, SRRM4, SSC5D, SSR4, SSTR2, SSX2IP, ST18, ST3GAL4, ST3GAL5, ST3GAL6, ST6GAL1, ST6GALNAC3, ST6GALNAC5, ST8SIA3, STAC, STARD4, STEAP4, STK10, STK17B, STK32A, STK4, STMN2, STOM, STRADB, STRIP2, STUM, STX12, STXBP5L, SULF1, SULF2, SULT1C2, SUSD4, SUSD6, SV2B, SVEP1, SVOP, SWAP70, SYBU, SYK, SYN2, SYN3, SYNPO, SYNPO2, SYT1, SYT10, SYT16, SYT5, SYT7, SYTL3, SYTL4, TACC1, TAFA2, TAFA5, TAGLN, TAGLN3, TBC1D14, TBC1D2B, TBC1D31, TBC1D8, TBX19, TBX3, TBXAS1, TC2N, TCERG1L, TCF7L1, TDO2, TDRD9, TENM1, TENM2, TFDP2, TFEB, TFPI, TGFB2, TGFBR2, TGFBR3, TGFBR3L, TGM2, THBS1, THBS4, THSD7A, TIAM1, TIAM2, TIGAR, TIMP1, TIMP3, TJP2, TLE1, TLE4, TLL1, TLR2, TM7SF3, TMC2, TMCC3, TMEM108, TMEM132B, TMEM132D, TMEM150C, TMEM158, TMEM196, TMEM266, TMEM38B, TMEM45A, TMEM47, TMEM61, TMOD1, TMSB10, TMSB4X, TNFRSF1B, TNR, TNS1, TNS3, TOGARAM2, TOX, TOX2, TPM1, TPM4, TRDN, TRERF1, TRHDE, TRIM22, TRIM36, TRMT9B, TRPC3, TRPC7, TRPM3, TSHB, TSHZ2, TSHZ3, TSLIG3A, TSPAN13, TSPAN14, TSPAN2, TSPAN5, TSPAN9, TSPEAR, TTC39A, TTC39B, TTC39C, TTC6, TTN, TUB, TWIST2, UACA, UAP1, UCHL1, UCK2, UGT2A1, UNC13A, UNC13C, UNC5B, UNC5C, UPP1, UQCRQ, USP43, UST, UTRN, VASH2, VAT1L, VAV3, VCAN, VDR, VEGFA, VEPH1, VIM, VIPR2, VKORC1, VLDLR, VOPP1, VSTM1, VWA3A, VWA5B1, VWC2L, WASF1, WBP1, WDR49, WDR86, WEE1, WFDC2, WIF1, WIPF1, WNK3, WRN, WWTR1, XAF1, XDH, XKR4, XYLT1, ZBTB10, ZBTB49, ZC3H12C, ZC3H8, ZDHHC9, ZEB2, ZFP36, ZFP36L1, ZFX, ZMAT4, ZNF275, ZNF331, ZNF697, ZNF704, ZNF710, ZNF804B, ZSWIM5
Column: Table2.xlsx-GES200-Gene

Genes (2071): A1BG, A2M, AASS, ABCA1, ABCA10, ABCA13, ABCA2, ABCA5, ABCA6, ABCA7, ABCA8, ABCA9, ABCC3, ABCC4, ABCC8, ABCC9, ABHD14A, ABHD3, ABI3BP, ABLIM1, ABLIM2, ABLIM3, ABR, ABTB2, ABTB3, ACER3, ACO1, ACOT7, ACSL1, ACSS3, ACTB, ACTN1, ACTN4, ACTR3B, ACTR3C, ACVR1B, ACVR1C, ADAM10, ADAM17, ADAM23, ADAM28, ADAMTS1, ADAMTS2, ADAMTS9, ADAMTSL1, ADAMTSL3, ADARB2, ADCY1, ADCY2, ADCY3, ADCY5, ADCYAP1R1, ADGRA3, ADGRB3, ADGRL2, ADGRL3, ADGRV1, ADIPOR2, ADIRF, ADM, ADRA1A, AEBP1, AFAP1, AFF1, AFF3, AGAP1, AGAP3, AGBL1, AGPAT2, AGPAT4, AGR2, AGTPBP1, AHCYL2, AHNAK, AIF1L, AIM2, AK5, AKAP12, AKNA, ALCAM, ALDH1A1, ALDH1A2, ALDH1L2, ALDH7A1, ALDH9A1, ALK, ALPK3, AMD1, AMMECR1, AMOT, AMPD3, AMPH, ANGPT1, ANK1, ANKFN1, ANKRD11, ANKRD18A, ANKRD29, ANKRD44, ANO4, ANO6, ANTXR2, ANXA1, ANXA2, AOAH, AP1S3, AP3B1, APBA2, APBB1IP, APLF, APMAP, APOB, APOE, AR, ARAP2, ARC, ARFGEF3, ARHGAP10, ARHGAP15, ARHGAP20, ARHGAP24, ARHGAP25, ARHGAP29, ARHGAP31, ARHGAP36, ARHGAP42, ARHGAP44, ARHGAP6, ARHGEF10, ARHGEF10L, ARHGEF26, ARHGEF28, ARHGEF3, ARHGEF38, ARHGEF4, ARHGEF6, ARHGEF7, ARK2C, ARL15, ARL4C, ARMCX2, ARPP21, ARRDC3, ASAP2, ASAP3, ASB4, ASCL1, ASIC4, ASPNAT, ASTN2, ASXL3, ATAD2, ATCAY, ATF7IP2, ATOH8, ATP10A, ATP11A, ATP13A4, ATP1A2, ATP1A3, ATP1B2, ATP1B3, ATP2A2, ATP2B2, ATP2B4, ATP5MC1, ATP5MF, ATP6V1C2, ATP8B1, ATP8B4, ATRNL1, AVPR1B, AXIN1, AXL, B2M, B3GALT5, B3GLCT, B3GNT2, B4GALNT3, B4GALT1, B4GALT5, BACH1, BACH2, BAZ1A, BCAT1, BCAT2, BCHE, BCL2, BCL2L1, BCL6, BCR, BEST3, BGN, BHLHE40, BICDL1, BLCAP, BMERB1, BMP2K, BMP5, BMP6, BMPER, BMPR1B, BNC2, BNIP3L, BOC, BRINP2, BTG1, BTG2, BTG3, BZW1, C14orf132, C16orf46, C18orf32, C1R, C1RL, C1S, C1orf115, C2CD2, C3, C6orf118, C7, C8orf34, CA10, CA12, CA8, CACNA1A, CACNA1B, CACNA1D, CACNA1H, CACNA2D1, CACNA2D2, CACNA2D3, CACNB4, CACNG2, CADM2, CADPS, CADPS2, CALCRL, CALD1, CALY, CAMK1D, CAMK2B, CAMK2D, CAMK4, CAMKK1, CAND2, CAPN2, CARD8, CARMIL1, CAST, CASTOR2, CASZ1, CAT, CATSPERT, CBLB, CCDC158, CCDC39, CCDC68, CCDC69, CCDC80, CCDC88C, CCK, CCN3, CCND1, CCND2, CCND3, CCNJL, CCNL1, CCSER1, CD109, CD53, CD58, CD59, CD74, CD9, CDC42EP4, CDC42SE2, CDH1, CDH11, CDH12, CDH18, CDH2, CDH20, CDH22, CDH4, CDH6, CDH7, CDH8, CDKN1C, CDKN2A, CDYL2, CEBPB, CEBPD, CECR2, CEL, CELF2, CELF3, CELF4, CELSR1, CEMIP2, CEP126, CEP128, CERCAM, CFAP210, CFAP43, CFAP47, CFAP61, CFAP70, CFAP92, CFAP95, CFH, CGA, CGNL1, CHD5, CHD7, CHGA, CHGB, CHL1, CHMP1B, CHRM3, CHRNE, CHST11, CHST15, CHST8, CHST9, CIITA, CITED1, CKMT2, CLCNKA, CLDN11, CLDN7, CLDN9, CLEC2D, CLGN, CLIC4, CLIC5, CLMN, CLMP, CLN8, CLSTN2, CLSTN3, CLTCL1, CLU, CLVS1, CLVS2, CMBL, CMIP, CMTM4, CMYA5, CNKSR2, CNKSR3, CNN3, CNR1, CNTN1, CNTN4, CNTN5, CNTN6, CNTNAP2, CNTNAP4, CNTNAP5, COBL, COBLL1, COCH, COL11A1, COL12A1, COL18A1, COL19A1, COL1A1, COL1A2, COL21A1, COL22A1, COL25A1, COL28A1, COL4A1, COL4A2, COL4A3, COL4A4, COL4A5, COL4A6, COL5A1, COL5A2, COL6A1, COL6A2, COL6A3, COL6A6, COL8A1, COL9A2, COPS9, CORIN, CORO2A, COX17, COX7A1, COX7A2, CP, CPED1, CPLX2, CPNE4, CPVL, CPXM2, CRACD, CRACDL, CRB1, CREB5, CREBBP, CREG1, CRELD2, CREM, CRHR1, CRIM1, CRISPLD2, CRTAC1, CRYBG3, CRYM, CSF1R, CSGALNACT1, CSMD2, CSMD3, CSRNP3, CTBP2, CTNNA1, CTNNA2, CTNNA3, CTNNB1, CTSB, CTSH, CTSZ, CTTNBP2, CTXND1, CUX2, CXCL14, CXCR4, CYB561, CYB5A, CYB5R3, CYBA, CYBRD1, CYFIP1, CYP1B1, CYP46A1, CYRIA, CYRIB, CYTH1, CYTH3, DAAM2, DAB2IP, DACH1, DACH2, DAPL1, DCBLD1, DCC, DCDC1, DCHS2, DCLK1, DCLK2, DCN, DCUN1D1, DCXR, DDAH1, DDIT4, DDR2, DENND2A, DENND2C, DENND3, DENND6B, DERA, DGKB, DGKD, DGKE, DGKG, DGKH, DGKK, DHRS3, DHX36, DIO2, DIP2C, DIRAS3, DISC1, DISP1, DKK2, DKK3, DLC1, DLG2, DLG5, DLGAP1, DLGAP2, DLK1, DMD, DMGDH, DMTN, DNAH11, DNAH5, DNAH7, DNAJB9, DNASE1, DNER, DNM3, DOCK1, DOCK10, DOCK11, DOCK2, DOCK4, DOCK7, DOCK8, DOCK9, DOK6, DOK7, DOP1B, DPP10, DPP6, DPP7, DPYD, DPYSL3, DPYSL5, DRD2, DSCAM, DSP, DTNB, DTX1, DUSP1, DUSP18, DYNLT3, DYRK1A, EBF1, ECE1, ECE2, ECM2, ECT2L, EDA, EDDM13, EDIL3, EDN3, EDNRB, EEF1A2, EEIG2, EFEMP1, EFNB2, EGFR, EGR1, ELAVL2, ELAVL3, ELAVL4, ELL2, ELMO1, ELMOD1, ELOVL2, ELOVL5, EML4, EML5, EML6, EMP1, ENAH, ENG, ENOX1, ENPEP, ENPP1, ENPP2, ENPP5, ENTREP1, ENTREP2, EPAS1, EPB41L1, EPB41L2, EPB41L3, EPB41L4A, EPCIP, EPDR1, EPHA10, EPHA3, EPHA4, EPHA5, EPHA6, EPHA7, EPHB1, EPHX1, EPS8, EPS8L2, EPSTI1, ERBB4, ERBIN, ERC2, ERICH3, ERN1, ERO1B, ESPN, ESR1, ESRP1, ETS1, ETS2, ETV1, ETV6, EYA1, EYA2, EYA4, EYS, EZR, F3, FADS2, FAM107A, FAM110B, FAM111A, FAM117A, FAM131A, FAM135B, FAM13A, FAM163A, FAM20A, FAM217B, FAM229B, FAM53B, FAM76A, FARP1, FASN, FAT3, FAXDC2, FBLN1, FBLN7, FBN1, FBN2, FBXL7, FBXO10, FBXO17, FBXO2, FBXO32, FBXO41, FCGRT, FCHSD2, FERMT2, FFAR4, FGD4, FGF10, FGF12, FGF13, FGF14, FGF7, FGFR1, FGFR2, FGFR3, FHL1, FHL2, FHOD3, FIGN, FILIP1, FKBP14, FKBP1A, FKBP5, FLI1, FLNA, FLNB, FLRT2, FMN1, FMN2, FMNL1, FMNL2, FN1, FNBP1L, FOSL2, FOXC1, FOXL2, FOXL2NB, FOXN3, FOXO1, FOXP1, FOXP2, FRAS1, FRMD3, FRMD4A, FRMD4B, FRMD6, FRZB, FSAF1, FSD1L, FSHB, FSTL1, FSTL3, FSTL4, FSTL5, FUT9, FXYD6, FYB1, FYB2, FYN, FZD5, GAB1, GABARAPL1, GABRB1, GABRE, GABRG2, GABRG3, GAD1, GADD45B, GAL, GALNT1, GALNT10, GALNT12, GALNT13, GALNT14, GALNT17, GALNT18, GALNT7, GALR1, GAP43, GAREM1, GAS2, GAS7, GCNT1, GFOD1, GFRA1, GGT5, GH1, GHR, GHRHR, GJA1, GJB7, GLI2, GLI3, GLIS3, GLRA3, GLRX, GLUL, GMDS, GMPR, GNA13, GNA14, GNAI1, GNAL, GNAZ, GNB3, GNG4, GNPTAB, GNRHR, GOLGA2, GOLGA8A, GP1BB, GPC3, GPC4, GPC5, GPC6, GPHRA, GPM6B, GPR137C, GPR149, GPR155, GPR158, GPX3, GRAMD1B, GRAMD2B, GRB10, GRB14, GREB1, GREB1L, GREM2, GRHL2, GRIA1, GRIA2, GRIA4, GRID1, GRIK2, GRIK3, GRIK4, GRIP1, GRK3, GRK4, GRK5, GRM5, GSDME, GSN, GSR, GSTT2B, GUCY1A1, GUCY1A2, GUCY1B1, GULP1, H2AC6, HACD1, HCLS1, HCN1, HDAC5, HDAC7, HDAC9, HELLS, HERPUD1, HES1, HES4, HES6, HFM1, HHAT, HIF1A, HIF3A, HINT1, HIP1, HIP1R, HLA-A, HLA-B, HLA-C, HLA-DPA1, HLA-DPB1, HLA-DRA, HLA-DRB1, HLA-E, HLF, HMCN1, HMGA2, HMGN5, HNMT, HNRNPLL, HOMER1, HPCAL1, HPN, HPSE2, HS6ST2, HS6ST3, HSP90B1, HSPA1A, HSPA5, HSPG2, HTATSF1, HTR2C, HTR4, HTRA1, HUNK, HYCC1, HYOU1, ID1, ID3, ID4, IDH1, IDI1, IER5L, IFI16, IFITM2, IFITM3, IFNAR2, IFNGR1, IFTAP, IGDCC4, IGF2BP2, IGFBP2, IGFBP3, IGFBP4, IGFBP5, IGFBP6, IGFBP7, IGFL4, IGSF21, IGSF9B, IKZF1, IL13RA1, IL15, IL18, IL1R1, IL1RAPL1, IL4R, IL6R, IL6ST, ILDR2, IMMP2L, IMPDH1, INA, INPP4B, INPP5D, INSIG1, INSM1, INSR, IQCJ-SCHIP1, IQGAP2, IQSEC1, IQSEC3, IRAK3, IRF2BP2, IRS4, ISLR, ITGA1, ITGA2, ITGA4, ITGA6, ITGA7, ITGA8, ITGAV, ITGB5, ITGB6, ITGB8, ITPKB, ITPR1, ITPR2, ITPRID2, ITSN1, JAG1, JAG2, JAM2, JARID2, JPH4, JUN, JUNB, JUP, KALRN, KANK1, KANK2, KAT2B, KAZN, KCNAB1, KCNB1, KCNB2, KCNC2, KCNC4, KCND2, KCND3, KCNG3, KCNH1, KCNH5, KCNH7, KCNH8, KCNIP4, KCNJ6, KCNK3, KCNMA1, KCNMB2, KCNN2, KCNN3, KCNQ1, KCNQ2, KCNQ3, KCNT2, KCTD1, KCTD16, KCTD17, KDM1B, KHDRBS2, KHDRBS3, KIAA0319, KIAA1217, KIAA1549, KIAA1549L, KIAA1586, KIAA1671, KIAA2012, KIF13B, KIF26B, KIF27, KIFC3, KIRREL1, KLF3, KLF6, KLF9, KLHDC8A, KLHL1, KLHL2, KLHL32, KREMEN1, KRT10, KRT18, KRT8, KY, L3MBTL3, L3MBTL4, LAMA2, LAMA3, LAMA4, LAMB1, LAMB2, LAMC1, LAMC3, LANCL3, LAPTM5, LARGE1, LARGE2, LATS2, LBH, LCP2, LDB2, LDHA, LDOC1, LEF1, LEPR, LGALS1, LGALS3, LGI1, LGR4, LGR5, LGR6, LHB, LHFPL6, LHX2, LHX3, LIFR, LIMCH1, LIMK2, LIN7A, LINGO2, LIPA, LITAF, LIX1L, LMBRD2, LMNA, LMNTD1, LMO2, LMO4, LMTK1, LMX1A, LNX1, LONRF2, LOXHD1, LPAR1, LPAR6, LPIN1, LPP, LRCH1, LRGUK, LRIG1, LRMDA, LRP1, LRP1B, LRP4, LRP8, LRRC4C, LRRC8D, LRRC9, LRRK1, LRRK2, LRRN2, LRRN3, LRRTM3, LRRTM4, LSAMP, LTBP1, LTBP2, LTBP4, LURAP1L, LUZP2, LYN, MACROD1, MACROD2, MALT1, MAML3, MAMLD1, MAN1A1, MAN2A1, MANF, MAOB, MAP1A, MAP1LC3A, MAP2K1, MAP3K1, MAP3K14, MAP3K20, MAP3K5, MAP3K8, MAP7D3, MAPK4, MAPT, MARCHF1, MARCHF10, MARCHF11, MARCHF3, MARCHF4, MAST1, MAST4, MBP, MC2R, MCC, MCF2, MCOLN1, MCOLN3, MCTP1, MDFIC, MDGA2, MDK, MECOM, MEF2A, MEGF10, MEGF11, MERTK, METRN, MFAP3L, MFGE8, MGAT1, MGAT4A, MGAT4C, MGAT5, MGP, MGST1, MGST3, MICAL2, MIDN, MIF, MIS18BP1, MKX, MLXIPL, MMD2, MMP23B, MNX1, MOB3B, MOXD1, MPPED1, MPPED2, MRC2, MREG, MRPS6, MRTFA, MSN, MSR1, MSRB3, MT-CO3, MT-ND6, MT1E, MT1X, MT2A, MTARC1, MTARC2, MTCL1, MTMR7, MTR, MTUS2, MXRA7, MYH14, MYH9, MYL9, MYLK, MYO15A, MYO16, MYO1B, MYO1C, MYO1E, MYO1F, MYO3A, MYO3B, MYO7A, MYO9B, MYOF, MYT1L, NAALAD2, NAALADL2, NAIP, NAMPT, NAP1L5, NAV1, NAV2, NAV3, NBL1, NCAM1, NCAM2, NCK2, NCKAP1L, NCKAP5, NDEL1, NDN, NDNF, NDRG1, NDRG2, NDRG3, NDRG4, NDST3, NDUFAF3, NDUFB4, NECAB1, NECTIN1, NEDD1, NEDD4, NEDD4L, NEDD9, NEFL, NEFM, NEK10, NELL1, NELL2, NENF, NETO2, NEURL1, NEURL1B, NEUROD4, NEXMIF, NFATC2, NFATC4, NFIA, NFIB, NFIX, NFKBIA, NFKBIZ, NHS, NHSL1, NHSL2, NID1, NIPAL2, NISCH, NKAIN2, NKX2-1, NLGN1, NLGN4X, NNAT, NNMT, NOD1, NOL4L, NOPCHAP1, NOS1AP, NOTCH2, NPAS2, NPAS3, NPNT, NPTX2, NR1D1, NR2F1, NR2F2, NR3C1, NR4A1, NR4A2, NR4A3, NR5A1, NR6A1, NRBP2, NRDC, NREP, NRG1, NRG3, NRG4, NRIP1, NRK, NRP1, NRP2, NRSN1, NRXN1, NRXN3, NSG1, NT5DC3, NT5E, NTN4, NTNG1, NTRK3, NUAK1, NUDT14, NUDT4, NUPR1, NXN, NXPH1, NYAP2, NYNRIN, OBSCN, OCIAD2, ODAD2, OLFM1, OLFM3, OPCML, OSBP2, OSBPL10, OSBPL11, OSBPL3, OSGIN2, OSMR, OTOS, OTUD7B, OVOL2, OXR1, P2RY1, P3H2, P4HA2, PACSIN2, PAH, PAK5, PALD1, PALLD, PALMD, PAM, PAMR1, PAPLN, PAPSS2, PARD3, PARD3B, PARP14, PARP4, PARP8, PARVA, PARVB, PBX1, PBXIP1, PCBP3, PCDH10, PCDH11X, PCDH15, PCDH9, PCED1B, PCLO, PCOLCE2, PCP4L1, PCSK1, PCSK5, PDCD4, PDE10A, PDE11A, PDE1A, PDE1C, PDE3A, PDE3B, PDE4B, PDE4DIP, PDE5A, PDE7A, PDE7B, PDE8B, PDE9A, PDGFC, PDGFD, PDGFRA, PDGFRB, PDK4, PDLIM3, PDLIM5, PDLIM7, PDZD2, PDZRN3, PDZRN4, PEAK1, PEG3, PELI2, PER1, PERP, PEX5L, PFKFB2, PFKFB3, PGAP4, PGBD5, PGCKA1, PGM5, PGR, PGRMC2, PHACTR1, PHACTR2, PHACTR3, PHLDB2, PHLPP1, PID1, PIEZO2, PIK3R1, PIK3R3, PIK3R5, PILRB, PIP4K2A, PITPNC1, PITX1, PITX2, PKIB, PKNOX2, PLA2G7, PLA2R1, PLAGL1, PLBD2, PLCB1, PLCD4, PLCE1, PLCH1, PLCL1, PLCL2, PLCXD3, PLD1, PLD3, PLD5, PLEKHA5, PLEKHA7, PLEKHG1, PLEKHG4B, PLEKHG5, PLEKHH1, PLEKHH2, PLEKHO1, PLIN2, PLIN5, PLPP1, PLPP3, PLS1, PLS3, PLSCR1, PLXDC2, PLXNA2, PLXNA4, PMP22, PNISR, POC1B, PODN, POMC, PON3, POU1F1, PPARD, PPFIA2, PPFIBP1, PPL, PPM1E, PPM1L, PPP1R13B, PPP1R13L, PPP1R1C, PPP2R2B, PPP2R2C, PPP2R5A, PPP4R4, PRDM16, PRDM5, PRDX6, PRELP, PREX1, PREX2, PRICKLE1, PRICKLE2, PRIM2, PRKAG2, PRKAR2B, PRKD3, PRKG1, PRKG2, PRL, PRLR, PROS1, PROX1, PRR16, PRRT2, PRRX1, PRSS23, PRUNE2, PSD, PSD3, PSMA1, PSME3, PSTPIP2, PTCHD1, PTK2B, PTN, PTP4A3, PTPDC1, PTPN14, PTPN3, PTPRB, PTPRC, PTPRD, PTPRE, PTPRF, PTPRG, PTPRO, PTPRR, PTPRT, PTPRZ1, PURG, PWWP3B, PXDN, PXYLP1, PYGO1, QDPR, QKI, QPCT, QSOX2, RAB27B, RAB31, RAB34, RAB3B, RAB3C, RAB40C, RABAC1, RABGAP1, RAD51B, RAI14, RALGDS, RALYL, RANBP3L, RAP1GAP, RAP1GAP2, RAP2A, RAPGEF1, RAPGEF5, RARB, RASA3, RASAL1, RASD1, RASEF, RASGEF1B, RASGRF2, RASGRP3, RASSF3, RAX, RBBP8, RBFOX1, RBFOX3, RBM47, RBMS2, RBMS3, RBP4, RBPMS, RCAN1, RCAN2, RCAN3, RCN1, RCSD1, REDIC1, REEP1, REL, REST, RFTN1, RFX2, RFX4, RGCC, RGN, RGS1, RGS11, RGS17, RGS2, RGS4, RGS6, RGS7, RGS7BP, RHBDF2, RHBDL1, RHBDL3, RHOB, RHOBTB1, RHOBTB3, RHOJ, RHOQ, RIF1, RIIAD1, RIMBP2, RIMS1, RIN3, RNASEH2C, RNASET2, RNF128, RNF144A, RNF144B, RNF149, RNF150, RNF152, RNF175, RNF212, RNF213, RNPC3, ROBO1, ROBO2, ROR1, ROR2, RORA, RORB, RPGR, RPH3AL, RPL14, RPL18A, RPL19, RPL34, RPL35A, RPL36AL, RPS11, RPS23, RPS25, RPS26, RPS28, RPS4X, RPS4Y1, RPS6KA3, RPS6KA5, RPS7, RSPH1, RUNDC3B, RUNX1, RUNX1T1, RUNX2, RUSC2, RWDD4, RXRA, RXRG, RYR2, RYR3, S100A11, S100A6, S100B, S1PR3, SACS, SAMD11, SAMD3, SAMD4A, SAMD5, SAMHD1, SAMSN1, SANBR, SASH1, SAT1, SATB2, SCARB1, SCD, SCG2, SCG3, SCGN, SCML4, SCN1A, SCN2A, SCN3A, SCN3B, SCN9A, SCUBE2, SDCBP, SDF2L1, SDK1, SDK2, SEC11C, SEC14L1, SEC14L5, SEC16B, SEC61G, SELENOP, SEMA3A, SEMA3C, SEMA5A, SEMA6A, SEMA6D, SEPTIN11, SEPTIN14, SEPTIN6, SEPTIN9, SERF2, SERINC5, SERPINF1, SERPING1, SERPINI2, SERTM1, SETBP1, SEZ6L, SFMBT2, SFRP2, SFT2D2, SGCD, SGCZ, SGIP1, SGK1, SGPP2, SGSM1, SH3BP5, SH3D19, SH3GL2, SH3GL3, SH3KBP1, SH3PXD2A, SH3PXD2B, SH3RF1, SH3RF3, SHC3, SHISA9, SHROOM2, SHROOM3, SHROOM4, SIDT1, SIPA1L1, SIPA1L2, SIX1, SIX6, SKAP2, SLA, SLC10A4, SLC12A2, SLC12A7, SLC12A8, SLC16A1, SLC16A12, SLC16A2, SLC1A2, SLC1A3, SLC1A4, SLC22A5, SLC24A2, SLC24A3, SLC24A4, SLC25A29, SLC25A43, SLC25A48, SLC26A2, SLC26A5, SLC27A2, SLC27A6, SLC2A12, SLC2A13, SLC2A3, SLC2A9, SLC35E2B, SLC35F1, SLC37A1, SLC38A11, SLC38A2, SLC39A11, SLC39A14, SLC39A8, SLC40A1, SLC41A2, SLC44A3, SLC44A5, SLC45A4, SLC4A10, SLC4A4, SLC4A7, SLC5A3, SLC6A15, SLC6A17, SLC6A6, SLC7A14, SLC7A2, SLC8A1, SLC8A2, SLC8B1, SLC9A6, SLC9A7, SLC9A9, SLCO1C1, SLCO2B1, SLCO5A1, SLIT1, SLIT2, SLITRK1, SLPI, SMAD3, SMAD9, SMAP2, SMC6, SMIM10L1, SMIM14, SMOC1, SMPD3, SMS, SMYD2, SMYD4, SNAP25, SNCA, SNCAIP, SNTB1, SNTB2, SNTG1, SNTG2, SNX29, SOCS2, SOD2, SORBS1, SORCS2, SORCS3, SORD, SORL1, SOX2, SOX4, SOX9, SP100, SPAG16, SPAG17, SPAG6, SPARC, SPARCL1, SPATA18, SPATA7, SPATS2L, SPIRE2, SPOCK1, SPOCK2, SPON1, SPRED1, SPRY1, SPRY2, SPSB4, SPTAN1, SPTB, SPTBN1, SPTLC3, SQLE, SQSTM1, SRGAP1, SRGAP2, SRGAP2B, SRGAP2C, SRGN, SRPX2, SRRM3, SRRM4, SSBP2, SSC5D, SSH2, SSR4, SSTR2, SSX2IP, ST18, ST3GAL2, ST3GAL4, ST3GAL5, ST3GAL6, ST6GAL1, ST6GALNAC3, ST6GALNAC5, ST8SIA3, STAC, STARD13, STARD4, STARD9, STAT3, STEAP4, STIMATE, STK10, STK17A, STK17B, STK24, STK26, STK3, STK32A, STK33, STK38, STK4, STMN2, STOM, STOX1, STRADB, STRIP2, STUM, STX12, STX7, STXBP5L, SULF1, SULF2, SULT1C2, SUSD1, SUSD4, SUSD6, SV2B, SVEP1, SVOP, SWAP70, SYBU, SYDE2, SYK, SYN2, SYN3, SYNE2, SYNM, SYNPO, SYNPO2, SYT1, SYT10, SYT16, SYT4, SYT5, SYT7, SYT9, SYTL3, SYTL4, TAB2, TACC1, TAFA2, TAFA5, TAGLN, TAGLN3, TANK, TBC1D10A, TBC1D14, TBC1D16, TBC1D2B, TBC1D31, TBC1D4, TBC1D8, TBCB, TBCEL, TBX19, TBX3, TBXAS1, TC2N, TCERG1L, TCF7L1, TCF7L2, TDO2, TDRD9, TENM1, TENM2, TENM3, TENM4, TENT5A, TES, TESC, TET3, TEX2, TFDP2, TFEB, TFPI, TGFB2, TGFBR2, TGFBR3, TGFBR3L, TGM2, THBS1, THBS4, THSD4, THSD7A, TIAM1, TIAM2, TIGAR, TIMP1, TIMP2, TIMP3, TJP2, TKT, TLE1, TLE4, TLE5, TLL1, TLN2, TLR2, TM7SF3, TMC2, TMCC3, TMED5, TMEM108, TMEM117, TMEM132B, TMEM132D, TMEM150C, TMEM158, TMEM163, TMEM164, TMEM178B, TMEM196, TMEM238, TMEM266, TMEM38B, TMEM45A, TMEM47, TMEM61, TMEM64, TMEM65, TMEM94, TMOD1, TMSB10, TMSB4X, TMT1A, TMTC2, TNFRSF19, TNFRSF1B, TNFRSF25, TNIK, TNK2, TNR, TNS1, TNS3, TOGARAM2, TOX, TOX2, TP53INP1, TPD52L1, TPM1, TPM4, TPPP, TRAM2, TRDN, TRERF1, TRHDE, TRIB2, TRIM22, TRIM36, TRIM9, TRMT9B, TRPC3, TRPC7, TRPM3, TRPS1, TSC22D3, TSHB, TSHZ2, TSHZ3, TSLIG3A, TSPAN13, TSPAN14, TSPAN2, TSPAN5, TSPAN9, TSPEAR, TTC39A, TTC39B, TTC39C, TTC6, TTC7A, TTN, TUB, TUBB3, TWIST2, TXNIP, UACA, UAP1, UBAC1, UBC, UBE2E1, UCHL1, UCK2, UGP2, UGT2A1, UNC13A, UNC13C, UNC5B, UNC5C, UPP1, UQCRQ, USP43, USP53, UST, UTRN, VASH2, VAT1L, VAV3, VCAN, VCL, VDR, VEGFA, VEPH1, VIM, VIPR2, VKORC1, VLDLR, VMP1, VOPP1, VPS37B, VSTM1, VWA3A, VWA5A, VWA5B1, VWC2L, VWDE, WASF1, WASF3, WBP1, WBP1L, WDR17, WDR49, WDR86, WEE1, WFDC2, WHRN, WIF1, WIPF1, WLS, WNK3, WRN, WWC1, WWC2, WWTR1, XAF1, XDH, XKR4, XYLT1, YAP1, YBX3, YES1, YPEL1, YPEL2, ZBTB10, ZBTB49, ZC3H12C, ZC3H8, ZC3HAV1, ZDHHC14, ZDHHC9, ZEB2, ZFAND5, ZFP36, ZFP36L1, ZFP36L2, ZFPM2, ZFX, ZHX2, ZMAT4, ZNF189, ZNF275, ZNF331, ZNF420, ZNF423, ZNF521, ZNF608, ZNF667, ZNF697, ZNF704, ZNF710, ZNF804B, ZSWIM5, ZSWIM6
Column: Table2.xlsx-GES300-Gene

Paper: PMC12695536 (part 2 of 2)
